Paper: PMC12402801
Gene lists read by software from the paper's tables and supplementary files (Rummagene). Names were converted to human gene symbols, whatever the organism studied; row order is not kept.

Column: ccr-24-3882_supplementary_table_s1_suppst1.xlsx-Protein_panel-Protein_name
Genes (37): NCAM1 GZMB PTPRC CTLA4 BCL2L11 FOXP3 PDCD1LG2 CEACAM8 CD34 S100B BAD TNFRSF18 FAP CD8A IDO1 CD4 CD44 CD80 ARG1 PTEN CD68 CD276 VSIR SMN1 IL7R CD27 NF1 GZMA LAG3 CD14 BCL6 ICOS STING1 CD163 CD40 GAPDH CD274

Column: ccr-24-3882_supplementary_table_s2_suppst2.xlsx-RNA_panel-Gene_name
Genes (1829): FGFR4 SERPING1 PIK3CG FOXA1 FCER1G JAM3 ARMH3 RPTOR POLR1G E2F4 SPRY4 TNFRSF13C CYP19A1 KRT6B ITGA8 CTSH BMP7 ITGA4 GZMA KIR3DS1 CCL27 IL1R2 CDC7 HLA-G FBP1 MMP7 CLECL1 CD96 IL1RN CDKN2A FST PSMB7 KIT SKP2 FANCG DDX43 PFKFB3 GPX1 SDHA CCND3 TMEM45B PTCD2 PCNA APOA1 AMH STING1 CCNB1 CMTM4 CD33 CXCR6 CXCL16 C9 PTCRA API5 NTF3 ZAP70 XCL1 JUP ALDOA NR4A1 PLA2G4F ITGAL KRAS ABCB1 TRIM21 BLNK ETV1 HSD17B8 GLI3 FADD ITGB3 CTSW PLCE1 TGFBR1 LFNG MCM5 ETS1 VCAN PPP2CB C7 HLA-DOB CD63 TAPBPL NLRC5 DUSP5 NOD1 FGF11 COL27A1 LIG4 PGR NLRP3 TNFSF4 CACNA2D3 TNFRSF10A FANCE FGF6 MPL PIK3CB MARCO KIR3DL3 TCF7L1 INHBB LIFR GPC4 MAPK12 CD4 CD9 CD209 IFT70A PPP3CB ACTB MCM2 SHC4 LAG3 TBK1 TSLP TLR9 FOSL1 SERINC1 RFC3 COLEC12 UBA7 LRP5 PGF FZD10 MAPT SF3A1 POU2AF1 IL18RAP COL1A2 HLA-DPA1 LCN2 HACD2 HGF ITGA2 MAPK8IP1 ZEB1 ULBP2 LGR5 MYC SLC11A1 CNOT2 RIPK3 NODAL COL4A4 RGMB SOST KIR2DS3 BCL2A1 PRDX5 ERO1A EPO PRUNE1 HDAC1 SPN CEBPA IL1RAP IFNA8 F2RL1 RORA MET GNAQ VEGFD BAD RBL2 POLB TNFAIP3 GADD45B FN1 ABL1 MLLT3 HDAC5 IFITM1 HEY1 ZC3H12A ICAM2 MAPK3 PIN1 CT45A1 WNT2B GHR ALKBH2 C1QA CCR1 PRKCE DMBT1 PARP4 NSD2 NOD2 SRR G6PD FANCA UQCRQ RHOB CTLA4 RET CACNB2 GIMAP4 NSD1 GTF2H3 TRAF2 DEPTOR SHC2 CD3E CD5 TFE3 DTX3L IL4R CPA3 FANCB NCOR1 ASPG TPSAB1 HLA-DRA HDAC4 MCAT PTTG2 DUSP1 CCL26 MYCT1 NDUFB11 GPT CD1C CD48 CEBPB RAC1 KIR2DL3 HIF1A RASA4 FPR3 IL17F TGFBR2 LEFTY1 CTNNB1 PDCD1 PML ATG16L1 EDN1 IFNL1 CXCL11 CD59 CAMP IL12RB2 CCL28 MYB HMGB1 FLNB REPS1 PMEL ITGA2B SLC2A1 BID PKP3 FGFR2 GRIN2B MAP2K4 KDM5C MAP2K6 IFIT2 NFAM1 MUC1 TNR GLUD1 CD55 PTEN BCL2L1 POLR2J SIGLEC8 LAMB4 MEF2C HSD11B1 TOP2A CACNB3 CBL PRKACG VEGFC NDUFB10 MLF1 KRT14 CCL20 SUV39H2 FLNC TNFSF18 MCM4 IGF2R ECSIT TNFSF9 FUT8 TNFRSF11A ASPA ADH1A P4HA2 PVR PIK3R2 DLL1 MAVS PNMA1 IDH2 ARID2 PIAS4 IL2 FAP GLI1 PHF6 GAGE1 NRP1 KLRG1 NKD1 PLA2G4E CCR7 TERT ID2 MAP3K1 TWF1 GOT1 PLA2G4A YTHDF2 IL20RA MIA SP1 DSC3 EFNA1 HLA-DOA GBP2 PTGS2 CD38 GDF15 CD37 POLR2D FAAP24 CLEC4C LILRB2 IL26 BCAT1 CCR5 RPL23 NFKBIA FLT3 NDUFA6 HELLS EPHA2 TACSTD2 SLAMF6 BLK KLRD1 PIK3CD PRKAR1B EOMES PRLR RXRG MAGEC2 LRRN3 IFNA1 CXCR1 RPS6KA6 DST ITK SFRP1 RICTOR GNGT1 LTB PRKX POU2F2 HNF1A IRF1 FH ESR1 TLR4 KIF2C IL32 ANP32B COX5B MFNG LEF1 BATF HSPA6 NFKBIE HSPA1A SETBP1 TLR3 COL11A2 CACNA1C CCL24 ITGAM IRGM AIRE CCRL2 DIPK2B NUP107 FZD2 DNMT3A CSF1R GIMAP6 PMS2 TYK2 CLEC6A DPP4 TNFRSF1A ITGB7 SIGLEC1 PPP3CC ANGPT1 BRCA1 CD27 CLU SPRED1 KLRF1 GATA2 BTK TIAM1 SGK1 ATG12 HLA-DQB1 MAGEC1 ITGA7 CASP7 OTC CACNA2D4 ATRX ITPK1 PLA2G3 MAGEA1 IGLL1 MTF1 MICB TPI1 GBP4 CREBBP ZBTB20 RASGRP1 E2F3 LIF DTX3 DEFB134 NOX1 CEACAM3 IFI16 IRAK4 LTA CD24 BAX SSX1 ITGAE CFD ADH1C CAPN2 CDH2 FCAR CDC25C CD84 WIPF1 AXL ENTPD1 RUNX3 TYMP MAP3K20 ATOX1 TFDP1 SIGIRR H3C10 PBK EIF5AL1 FGF7 RIN1 IL33R ZNF205 S100A12 RAD51C SPINK1 SNAI2 PECAM1 SPA17 NCF4 SERPINB2 TRAF6 CLEC5A NECTIN1 CDKN2B ICAM5 FCER2 KAT2B GABPA HLA-DRB5 NPM1 ADA JUNB PSMB5 CR1 IFI27 IL6 ALKBH3 TLR1 IFNAR2 MAP3K8 PURA DLL4 CXCR5 CD163 CREB3L4 NOS2 RASAL1 ATM SFN PTTG1 GRIA3 BTLA LY6E PPARGC1B NUPR1 BAG1 IRAK2 LYZ CXCL1 THBS1 THEM4 AKT1 PLCG2 CD276 IRF8 IDH1 TMUB2 SPRY1 SLAMF7 HLA-DRB1 ITGA6 CYFIP2 ACTR3B IER3 MRM2 MAP3K7 ZBTB16 NGFR CTAGE1 GATA3 ARNT2 TAF3 LAMB3 ELK1 DDB2 GRIN1 SOX17 MPPED1 SIRPA CCL4 PKM C5AR1 SPACA3 CACNG1 NEFL COL11A1 NDUFS7 RAD52 AREG NDUFA1 ATP5F1D FPR1 CTSG TAPBP IL11 TNFRSF10C ITGAV TBXAS1 PRR5 CYLD CCNA2 WIF1 LCK MS4A4A ACVR1C TBX21 ITGB1 L1CAM GNG7 KIR2DS2 ASCL1 CD200 CRP NKX3-1 GLUL RUNX1 CASP3 BMP4 DLL3 BDNF BRAF AXIN2 TECR MUC4 PTPRR LCP1 IFNA17 MLANA CACNA1E LEFTY2 FCN1 H2AX PPP3CA H3C8 CBLC FGFR3 NDC80 RPL7A DNMT1 IL33 TLR8 PYCR2 ETV7 IL2RB ADGRE5 BMI1 MASP2 REL FGF18 PRF1 FANCF GMIP IL34 AR KIR3DL2 FZD4 MCAM RBP4 GTF3C1 GOT2 PRKAR2A SMC3 BMP8A HDC CXCR2 CGAS CCL16 NBN TIGIT NDUFB4 PPP3R2 PGPEP1 DUSP2 MSH6 BRD4 IFIT1 HLA-DRB4 MAGEA4 COMP ADM OSM FGF22 EGFR PDPN COX6B1 MST1R KIR2DS1 VTCN1 ASL TWIST2 CD79B HLA-DQA2 RAB7A LAT P2RY13 IBSP KIR2DS4 RPA3 IL23R BLM SPO11 ANGPTL4 TNFSF10 CASP8 CACNG6 MAPK8IP2 CCL14 AMBP TXN2 EYA1 MAPK10 H3C2 FPR2 MLH1 MCL1 SMC1A IL1RAPL2 CDK4 LRP2 ANGPT2 IRF9 CD36 JAG2 PEBP1 CD47 DKK2 RAD21 C1R MIB1 PLA2G10 PC ADH4 ENDOG PSPH KEAP1 SERINC2 EGR1 SPRY2 TNF ASXL1 CHUK CD14 HLA-DQA1 CD40 IL11RA NDUFA11 IL15 IL15RA CD86 NDUFA2 EFNA5 EPOR SFRP2 ETS2 SMAD5 FCGR3A LAMA5 PRKCB SFRP4 SLC16A2 TPSB2 TP53 CACNA1G PDGFD SMAD2 GRB7 IL24 OLR1 TNFRSF10B PDZK1IP1 ATF1 UTY PRAME STAG2 SYK SSX4 BRCA2 LILRB4 MMP9 CALML6 ICAM1 TBL1XR1 ORC6 HLA-DMA BMP6 SERINC5 LILRA3 TIRAP PYCR3 A2M ATF2 TNFRSF14 BAMBI DOCK9 POLR1B HRAS F12 BCL10 SPP1 CLCF1 CCR3 TRAF7 COL4A5 RRAS2 IFNL2 FGF16 SOS2 PF4 LILRA5 LRP6 RUNX1T1 FOXJ1 CCNO PIK3R3 E2F1 BNIP3L VEGFA TCL1B MICA FLNA CCL15 KRT10 PLA2G5 TLX1 IRF5 TLR6 ASPNAT UBB BRD2 APC CSF2 FUBP1 CRABP2 IFI6 CKLF CCR6 COL5A1 PGM2 F13A1 ATP5ME CARD9 HAVCR2 IFNAR1 SMO FZD3 TGFB3 CDC14A NDUFA13 BAP1 LILRB3 CX3CL1 HMGA2 CCNA1 FZD6 SOD1 MCM7 ID4 IL4 MKI67 PKMYT1 E2F5 POLD1 FGF8 CD70 CFI WDR76 WNT5B OPN3 APP CEACAM8 GPR160 TNFSF14 IL21 CCL3L1 SMARCB1 TNFRSF11B PPL S100A9 C6 CD1B EPM2AIP1 CCR4 KRT19 SELENOK MAP4K2 STK11 HK2 BATF3 IKBKB STAT4 PALMD LTK TNFRSF18 CYBB C4BPA FASLG CXXC4 IFNG APOM IL23A SRD5A2 ANLN KRT18 IFNA2 ZIC2 PIK3R5 IGF1R CACNA1D OAT IL16 RIMKLA PDGFRB PTGER4 PAX8 CD69 COL2A1 KRT17 PRMT8 PIM1 ERCC3 SYT17 KLRC1 LY96 PSMC4 CD244 ICAM4 ERCC6 ICAM3 MYCN TREM1 VHL OAS1 ISG15 WNT2 SF3B1 ARID1A CLEC7A PPP2R1A SMPD3 TLR7 PSEN1 NSD3 CCL5 STK11IP EPCAM CACNA2D2 LCOR PRKCD IRF3 TICAM1 KBTBD8 FLT3LG AKT3 ITGB8 STAT6 TNFRSF12A SMAD9 DACH2 CDC14B PSMB2 LAMP3 CXADR PPP2R2C MIF C3 TPTE APOC2 NGF KDM6A IL6ST CCR2 CD274 ITGA1 KDR PTPN11 CCL22 REN TNFRSF13B CYP4A22 TMEM163 CCL1 APH1B PLAT FZD8 KRT1 LAMP1 COL24A1 MELK PUM1 HLA-DMB HDAC10 FZD1 NDUFB7 CD44 BIRC5 SETD2 DDIT4 EFNA3 CXCL14 CCNB3 MSH2 IL25 DSP TTPA MS4A1 CD1E RPS6 THBS4 CCND1 IL2RG PBX3 SOCS3 NDC1 TP73 NFATC4 CACNG4 CDKN2D CFP TET2 IL1B MED12 CRLF2 EZH2 PRG2 SAA1 SMAP1 KLF4 IL19 LEP BMP2 MAPK1 IL18R1 GSK3B CD68 IRF7 SRSF2 COX4I1 UQCR11 FOLH1 PRKAA2 PPP2R3A COL1A1 FGF5 PHGDH STC1 COL6A6 CD180 BIRC3 SHC3 HLA-DPB1 CEACAM1 SLC7A5 GRIN2A PSMB8 MAP3K13 ACTA2 NOG TNN MGMT MAPK11 IL27 CDH5 FCGR1A NFKB2 PCK1 NKX2-1 PNOC SOX9 MAPK8 NID2 RPLP0 EGF IHH INHBA CCL21 LBP CDC6 CALML3 PDGFC LDHB DAB2 IRF4 HDAC3 IL17RA PPBP PSMD7 SIN3A CD8B FYN RASGRF2 LAMC3 NAT1 SERPINB5 IL22RA1 FOXC1 ELANE CASP9 IFNB1 BRD3 GZMH NDUFA7 MME TNFRSF10D NUF2 PDGFRA PARP9 DDIT3 POLD4 MX1 HDAC6 C1QBP IL7 CUL1 CD58 MNAT1 GADD45G NOS3 NASP ANXA1 CLEC4A ACSF3 APOE SPANXB1 RBX1 ITGB2 BBC3 EP300 HERC6 IL10RA CXCL5 ACVR2A FGF2 COL4A3 PLK1 CDC25A PPP2R2B SOX2 TPR TLR10 NDUFA12 NKG7 XCR1 SLC39A6 TTR FAS TSHR SELPLG COL17A1 CAMK2B RPS27A NTRK1 BAIAP3 CST2 CSF2RB TNFSF12 APOA2 HK1 CCR9 FGF13 GUSB KIR2DL1 CCND2 LY86 ACVR1B FZD5 ADH6 TAB1 CCL18 COL5A2 AMER1 ROBO4 MAPK14 NFE2L2 TRAT1 KRT5 DKK4 MR1 SH2D1A HCK WT1 IRAK3 CSF3 CACNA1H NFIL3 USP9Y MRPL19 TMEM140 FOXA2 MAGEB2 CTSS CDC25B EWSR1 HLA-DRB3 COXFA4L2 CES3 LRRC32 CCL3 PDK1 IL12RB1 LAIR2 KMT2C RAD50 APOL6 INPP5D CD74 FUT4 PSMB10 IL5 CD207 SOX10 TSC1 PIK3R1 ITGB6 H3-5 PPARGC1A HLA-A HOXA11 NANOG TLR2 STAT3 WNT6 PYCARD MUTYH ENG CSF3R NFKB1 SELE LAMC2 KRT6C GLS MYD88 CD28 ARNT SLC16A1 C8A GZMK TCL1A TPM4 JUN UBE2C GNG12 TCF3 PBRM1 POU5F1 RHOA TNC P4HA1 DAXX RB1 HLA-F APOA4 WNT10A IGFBP3 TXK CCL2 SIGLEC5 ALK PROM1 IL22 HPRT1 MNX1 SERPINH1 FCGRT IL1R1 MTOR FGF14 RASGRF1 FAM124B JAK2 MS4A2 TMPRSS2 CD81 RIGI COL4A6 ARID1B CACNB4 PRKACA STMN1 CREB5 MMP11 KITLG LAMA1 NOTCH1 AFDN GPSM3 FGF9 ELOB IL17RB PIK3CA NCAM1 FSTL3 GNLY FCGR2A RNF43 NDUFB8 SNAI1 FGFR1 JAML IL6R NOS1 LTBP1 IFNA7 APOC3 MSRB2 DUSP6 DUSP10 LOXL2 FOS CXCL13 TIE1 EBI3 ARG1 EFNA2 CMTM6 NR3C1 ATG7 MAGEA6 CTSL TNFRSF25 XRCC4 TRAF1 CHIT1 LEPR BCL6B CDC20 WNT4 ADGRE1 TPM1 KYAT1 HSPB1 TDO2 RYBP PSAT1 CCNE2 OTOA PLA2G1B FGF12 MAP3K12 PBX1 AKAP1 C8G PRKCG XPA NOTCH3 HHIP AKR1C4 TNKS U2AF1 MPO KIR3DL1 ERG CX3CR1 SOCS1 AKT2 H3-3A PLCB4 FGF19 ERBB2 RIPK2 PTPN5 FLT1 BLVRA UBE2T LGALS9 EIF2B4 FGF23 HES1 CDK6 SMC1B PRM1 TICAM2 MMP3 CLEC4E BRD7 CYP4A11 RANBP2 WNT11 EXO1 CDK1 PYCR1 CYP8B1 RSAD2 MTF2 SRP54 UQCR10 ENO1 FGF20 SMAD3 BMPR1B JAG1 TNFSF8 CXXC5 EIF2AK2 FLG CDH3 ID1 NT5E CASP10 ATP2A2 GNA11 ESR2 SIX1 ATR HHEX POLE2 IFI35 EIF4EBP1 C5 APOB MS4A6A FCGR3B WRN IL2RA ITGA5 DGLUCY B2M LDHA TGFB2 SBNO2 CSF1 NDUFA3 PAX5 PLA2G6 CACNA2D1 GZMM FCER1A CDKN1C TLK2 BST1 FOXL2 C2 POLR2A NFATC1 BCL6 RELN PDGFA CARD11 IGF1 LAIR1 AURKB ANKRD28 CD8A PLA2G2A HDAC2 TNFRSF9 PRC1 SPOP JADE1 NF1 PRL WNT3 RRAD NCR1 TCF7 CEBPE WNT7B MMRN2 IL17B ELMO1 OAZ1 CREB3L1 FGF17 GADD45A CD1D CDKN1B FANCC CD300A RORC OAS2 PAX3 STAT2 CFB ITCH TPO CDH11 OASL BIRC7 CCNE1 ITGAX TAP2 CHEK1 FUT7 CDKN2C NFATC3 NAALAD2 SERPINA1 CD1A CALML5 GADL1 MERTK IL3 HSPA2 TNFRSF1B SOS1 SLC1A5 TAL1 DTX4 LGALS3 BNIP3 COX6A1 CD160 S100A7 KIR2DS5 FANCL CCL19 VCAM1 RAG1 CD3D VSIR ETV4 IRS1 LAMA3 TNFRSF4 RAF1 RAC2 FGF1 TARP C1QB DEFB1 UBC GNG4 CD7 DUOX1 PFKM FBXW7 CLEC14A HPGD SAMD9 CXCL10 LTF BRIP1 CTCFL TNFSF15 PRKCA S100A8 MAPK9 FZD9 MDM2 IL3RA ZEB2 LRP1 GBP1 NPM2 IL22RA2 ABCF1 IKBKG MAP3K5 WNT5A PCK2 CXCL12 CIC MBNL1 TOX PDCD1LG2 TAP1 SHC1 PLA1A CD99 SNCA SOD2 IL13RA2 IL1A LYN NOTCH2 SIRPB2 SREBF1 PTGDR2 CXCR4 PAK5 CCL7 COL6A3 WNT10B ALCAM CDKN1A GZMB IL12A IL18 CCL13 LY9 TGFB1 CXCL2 MAML2 IL12B TXNIP CEACAM6 IFIH1 WNT7A BAGE TNFSF11 AXIN1 CASP1 MECOM RIMKLB RPS6KB1 STAT5B SOCS2 MAGEA12 ME2 BST2 CR2 PAK3 MDC1 SH2D1B PSEN2 ISG20 AQP9 HDAC11 WEE1 PRKDC IFIT3 MRC1 CEP55 CD247 HOXA10 LTBR MAP3K14 CD46 DNAJC14 RASGRP2 PITX2 ERCC2 MAGEA3 PASD1 NEIL1 SERINC3 HOXA9 CD53 MAP2K1 ADORA2A NR4A3 BCL2 AURKA TMEFF2 CDH1 SELL HSP90B1 MBL2 FOXM1 IFITM2 ICOSLG IL17A MAD2L2 TOLLIP C1S PLOD2 TLR5 ADH1B SIRT4 KLRB1 APLNR LAMP2 RRM2 IL21R ATF3 FOXO4 ZBTB32 DKK1 ARG2 C4B OAS3 ITGB4 CMA1 TTK LILRB1 CXCL9 NRDE2 CD6 MXI1 ITGA9 FOXP3 CNTFR EGR2 TYMS NF2 PRKACB FGF3 FGF10 WNT16 SKP1 SPINK5 THY1 C8B GAS1 ST6GAL1 HLA-E FUT5 TREM2 IFNGR2 JAK3 TRAF3 ALDOC MBNL3 ROPN1 CXCL3 GRB2 HAMP AICDA CHAD NUMBL MAPKAPK2 CXCR3 VEGFB ROR2 CTAG1B ACOT12 HMGA1 CCL11 SLAMF1 BBS1 FGF21 GNAS NFATC2 IL10 OLFML2B PLAUR MSR1 ATG10 SPIB RAD51 IL20RB COL3A1 IL13RA1 IKBKE PLA2G4C MEFV PPARG SELP FGF4 PLAU CREB1 TWIST1 CENPF HLA-C NECTIN2 RPS6KA5 SMARCA4 FEN1 CPSF7 MASP1 KRT7 PVRIG C3AR1 TNFRSF17 MEN1 IDO1 TNFRSF8 CMKLR1 CHEK2 NDUFS8 PLD1 TNFSF13B STAT1 GDF6 SEMG1 ILF3 NCOR2 EHHADH CD83 RNLS LILRA4 PRKAR2B KRT6A MYBL2 IL36R CD40LG IL13 HLA-B CCL23 HMGN5 CDK2 IFNGR1 CASP12 CCL25 CXCL8 TNFAIP6 ATG5 IRAK1 FCGR2B ICOS PTCH1 TBC1D10B NFKBIZ PMCH TANK NRAS DUSP8 SMAD4 PSMB9 ACY1 DUSP4 CD22 CD19 MDM4 KIR2DL2 CD34 IL9 LILRA1 FCRL2 WNT3A NTRK2 TSPAN7 ITGA3 CD80 IRF2 XCL2 ATP11C PRDM1 KMT2D MFGE8 KLRK1 DTX1 SGK2 SH2B2 TNFSF13 SFXN1 CCL17 SOX11 TFRC FEZ1 RFC4 SYCP1 POLR2H IL7R CD2 CCL8 MLPH ROCK1 PDGFB GPI RELB HES5 CREB3L3 MAP2K2 BMP5 SLC25A1 PPP3R1 MRE11 FZD7 RAC3 RELA RIPK1 CD3G GATA1 PTPRC S100B MMP1 PARP12 MAF JAK1 BCOR TFEB GPX4 TBP THBD PMAIP1 CD79A ASNS ADAM12 SAMSN1 CD164 CXCL6 PLCB1 NTHL1 NDUFB1 IL5RA

Column: ccr-24-3882_supplementary_figure_s8_suppsf8.pdf-1-COL5A1
Genes (63): CD74 DST ACE IGFBP7 GC CDH11 SOD2 ITM2A IGF2 EZH2 IL17A CDH5 CD24 COL4A1 FOS PDCD1 DDR2 ADGRG5 COL1A1 KDR TWIST1 SST DPP4 COL3A1 RPS4Y1 MMP10 PECAM1 TNFRSF9 RSPO2 MT1X WNT5A RARRES2 C1QB CD28 STAT5A SPP1 ITK IL17RE HSPA1A JUNB HSPA1B VWF CCL2 VEGFA JAK1 IL1RAP HCAR2 FGFR1 QRFPR PTHLH KRT24 UCP1 CD86 TIMP1 CD70 IL11RA RUNX3 FN1 C11orf96 GDF3 ZFP36 CD27 JUN
